Paper: PMC13690221
Gene lists read by software from the paper's tables and supplementary files (Rummagene). Names were converted to human gene symbols, whatever the organism studied; row order is not kept.

Column: pone.0360416.s002.docx-0-Code
Genes (5): DIO2, ACKR2, CENPX, MAB21L3, UBA7
